Paper: PMC11667707
Source: Rummagene, which extracts columns of genes from supplementary tables. Genes are given as human symbols even where the study used another organism, and not in the table's order.

Column: mmc1.docx-0-gene
Genes (5): DHX58 IL6 IRF7 MAVS RIGI
